Paper: PMC12447437
Source: Rummagene, which extracts columns of genes from supplementary tables. Genes are given as human symbols even where the study used another organism, and not in the table's order.

Column: BLOODA_ADV-2025-015791-mmc2.xlsx-Table_S1-Unnamed_3
Genes (226): ZFP36L1, HNRNPU, TNFRSF14, BRAF, HLA-DQA2, DAZAP1, POU2AF1, CXCR4, BIRC3, MYCN, CBL, WDR24, CDC50A, ETV6, H3C4, TOX, H1-4, NRAS, TCF3, SETD2, CD19, DDX10, RAC2, BCL7A, TNRC18, IKBKB, DOCK8, IRF8, ACTB, HLA-DRB1, CDKN2B, IDH1, SMARCA4, TERT, SETD5, JUNB, XPO1, H3C2, TP53BP1, IGLL5, TET2, CD70, LTB, LCOR, PPM1D, EBF1, MEF2B, CD79A, EP300, UBE2A, CD58, STAT6, ID3, GNA13, NFKBIA, HLA-DMA, CD274, TBL1XR1, CIITA, HLA-A, CARD11, IRF2BP2, CCND1, HLA-DMB, H2AC17, PTPN1, HVCN1, ZEB2, FBXO11, MS4A1, MCL1, ZNF217, SP140, CHST2, PTPN6, MED16, H3C10, IL4R, KRAS, H4C5, IRF4, NFKBIE, BCOR, ZC3H12D, STAT3, H2BC12, IL16, LYN, CDKN2A, BTG1, DNMT3A, DTX1, OSBPL10, TRRAP, RHOA, HLA-B, PDCD1LG2, LOC102723407, VMP1, TP63, CXCR5, H1-3, EIF4A1, PRDM1, POU2F2, TNFAIP3, IL10RA, EPB41, MYD88, MTOR, TRIP12, KLHL42, BCL2, CSF2RB, IDH2, MYC, HLA-DQA1, RFTN1, GNAS, ITPKB, PIM2, FLT3, PTEN, TRAF2, EPHA7, H1-5, CREBBP, MALT1, H2BC21, SF3B1, PRKCB, H2AC6, SPEN, NSD2, JAK2, BTG2, PPP1R9B, DNMT1, ALDH18A1, NPM1, SPIB, IKZF1, GNAI2, MSH2, ATM, RUNX1, NOTCH1, NFKBIZ, DUSP2, CCND3, ASXL1, KLF2, EDRF1, CISH, IL6, SETD1B, BCL2L1, WEE1, BCL2L11, NOTCH2, CLTC, ARID5B, PRRC2C, REL, MAP2K1, CNPY3, SEC24C, BCL6, BCR, KLHL21, PABPC1, EZH2, CDKN1B, ZC3H12A, PIK3CD, CD79B, CD83, BCL11A, B2M, RGS1, SAMHD1, H4C11, CD5, TAP1, TRAF3, FAS, KLHL14, JAK1, XBP1, SOCS1, UBR5, RB1, KLHL6, TP53, SYNE1, HNRNPH1, FOXC1, NOL9, ARID1A, IKZF3, STAT5B, S1PR2, PIM1, MPEG1, CEP162, SGK1, BTK, H1-2, SOX11, EIF4A2, TMSB4X, HLA-C, IL13RA1, BCL10, PAX5, P2RY8, SMARCB1, SLC1A5, ETS1, FOXO1, GRB2, GRHPR, WT1, ACTG1, DDX3X, ZNF516

Column: BLOODA_ADV-2025-015791-mmc4.xlsx-S3A-Unnamed_5
Genes (164): TRIP12, STAT3, IRF8, HLA-C, TP53BP1, STAT6, PIM1, SP140, HLA-B, ARID1A, WT1, CD6, HLA-DRB1, MS4A1, CCND1, TET2, CREBBP, PIK3CD, DNMT3A, TERT, BIRC3, TMSB4X, JAK1, NSD2, DAZAP1, DOCK8, CLTC, SOCS1, PABPC1, KRAS, POU2F2, IRF2BP2, KLHL14, KLF2, SMARCB1, DTX1, SPIB, TRRAP, BCL11A, DUSP2, H1-5, RB1, HLA-A, HNRNPH1, PRKCB, SMARCA4, KLHL42, XPO1, TNFAIP3, KMT2D, NFKBIZ, ETV6, SYNE1, HVCN1, CD79B, MYC, BTG2, CDKN1B, PDCD1LG2, FOXC1, FOXO1, ACTB, KLHL6, PPP1R9B, ITPKB, BTK, H1-3, IKBKB, FLT3, GGTLC2, EIF4A1, RHOA, TCF3, ZNF516, MED16, SPEN, BRAF, SETD2, DDX3X, CNPY3, NOTCH1, SF3B1, PPM1D, GNAS, H3C4, SOX11, CD274, MALT1, CXCR4, EPHA7, CD5, BCL2, SGK1, NFKBIA, NRAS, JUNB, LCOR, RFTN1, PRRC2C, BCL6, HLA-DQA1, SLC1A5, WEE1, NOTCH2, RGS1, BCOR, TP63, CIITA, IRF4, CBL, ARID5B, ZEB2, LTB, MPEG1, P2RY8, BCL2L11, BCR, PRDM1, IL4R, SETD5, STAT5B, LYN, PTPN1, CD19, BTG1, ZC3H12A, HLA-DQA2, OSBPL10, ZFP36L1, ACTG1, MAP2K1, TP53, ATM, ASXL1, MCL1, TRAF3, TRAF2, EDRF1, PTPN6, ZNF217, POU2AF1, CARD11, CDKN2A, CSF2RB, FBXO11, SAMHD1, IL16, CD79A, IGLL5, TBL1XR1, EZH2, MTOR, CHST2, MYCN, RUNX1, H1-2, CD58, GRHPR, HNRNPU, EP300, IDH1, SETD1B, NFKBIE, UBR5

Column: BLOODA_ADV-2025-015791-mmc4.xlsx-S3A-Unnamed_14
Genes (162): POU2AF1, HLA-B, WEE1, RGS1, JUNB, ETV6, KLHL14, HLA-DRB1, CDKN2A, ZEB2, KLHL6, PIK3CD, ACTG1, ARID1A, TCF3, PRKCB, CREBBP, KLHL42, HLA-DQA1, BRAF, MED16, LTB, FBXO11, SETD5, ZFP36L1, NOTCH1, KLF2, ATM, BCR, IGLL5, HLA-DQA2, STAT5B, CNPY3, TP53BP1, MS4A1, ZC3H12A, SMARCB1, DUSP2, NFKBIE, DDX3X, ASXL1, IRF4, MCL1, P2RY8, BCL2, HLA-A, ACTB, DAZAP1, RFTN1, PIM1, SPEN, POU2F2, OSBPL10, ZNF217, RUNX1, TP63, CD19, NSD2, ZNF516, H1-2, H1-3, SMARCA4, CIITA, SF3B1, JAK1, IRF8, FOXO1, CD5, SOCS1, PRDM1, MAP2K1, STAT6, BIRC3, IDH1, HLA-C, PDCD1LG2, PTPN6, MTOR, SETD2, BTK, TRRAP, RHOA, CLTC, HNRNPH1, SYNE1, CCND1, MALT1, PABPC1, EP300, NOTCH2, SLC1A5, DTX1, TBL1XR1, MYC, IRF2BP2, HVCN1, BCL11A, RB1, GNAS, CD274, MPEG1, SP140, CSF2RB, SAMHD1, BTG2, CARD11, XPO1, LYN, KRAS, ITPKB, BCL2L11, PRRC2C, TERT, CD58, MYCN, H3C4, SPIB, TNFAIP3, PTPN1, NRAS, IKBKB, H1-5, EPHA7, TMSB4X, DNMT3A, PPM1D, TRAF3, EZH2, BCOR, NFKBIA, IL16, WT1, NFKBIZ, CD79A, CD79B, EDRF1, TRIP12, EIF4A1, CHST2, ARID5B, SOX11, BCL6, TP53, FOXC1, KMT2D, SGK1, DOCK8, STAT3, PPP1R9B, HNRNPU, IL4R, LCOR, CBL, TRAF2, GRHPR, CXCR4, UBR5, TET2, BTG1, SETD1B, CDKN1B, FLT3

Column: BLOODA_ADV-2025-015791-mmc4.xlsx-S3B-Unnamed_5
Genes (84): SGK1, WEE1, NOTCH2, ASXL1, SETD1B, IDH1, KMT2D, ALDH18A1, TET2, BTG1, MED16, PRDM1, EBF1, IGLL5, CREBBP, GNA13, ZNF217, PPM1D, CDKN2A, CXCR4, STAT5B, H1-2, TERT, DNMT3A, PHLPP1, UBR5, TP63, MYCN, HLA-DQA2, TP53BP1, ATM, GGTLC2, ARID1A, BCOR, SMARCB1, ZNF516, PIM1, OSBPL10, SMARCA4, SETD2, CBL, NRAS, BRAF, CNPY3, TRRAP, CIITA, STAT3, WT1, KLHL14, BCL6, POU2F2, MALT1, ZFP36L1, LYN, CD83, SAMHD1, CHST2, EDRF1, MYC, JAK1, PIK3CD, SYNE1, BTK, EP300, BCL2, CD19, ZEB2, HNRNPH1, EZH2, TOX, CCND1, RHOA, SP140, TP53, GNAS, MTOR, RUNX1, PDCD1LG2, POU2AF1, DTX1, FLT3, TNFAIP3, BCL11A, SPEN

Column: BLOODA_ADV-2025-015791-mmc4.xlsx-S3B-Unnamed_14
Genes (82): RHOA, KMT2D, BCOR, CD19, PIM1, ARID1A, SMARCB1, SYNE1, MYCN, CDKN2A, GNAS, SPEN, MYC, CD83, CREBBP, ZNF516, KLHL14, SP140, CCND1, CIITA, SGK1, OSBPL10, ZFP36L1, PDCD1LG2, ASXL1, TET2, TRRAP, STAT3, EZH2, BTG1, BCL2, TP53BP1, IGH, DTX1, TP53, TNFAIP3, EP300, ZNF217, PIK3CD, GNA13, ZEB2, MED16, SMARCA4, CBL, CHST2, NOTCH2, SETD2, DNMT3A, UBR5, SAMHD1, WT1, WEE1, H1-2, CXCR4, PRDM1, PPM1D, TERT, SETD1B, HNRNPH1, JAK1, POU2AF1, BTK, ATM, ALDH18A1, BRAF, POU2F2, EBF1, MALT1, HLA-DQA2, MTOR, BCL6, RUNX1, EDRF1, TP63, BCL11A, CNPY3, IDH1, STAT5B, TOX, LYN, NRAS, FLT3

Column: BLOODA_ADV-2025-015791-mmc4.xlsx-S3C-Unnamed_5; BLOODA_ADV-2025-015791-mmc4.xlsx-S3C-Unnamed_14
Genes (51): EZH2, IRF8, SYNE1, STAT5B, MED16, HNRNPH1, FOXO1, H3C4, ATM, LYN, NOTCH1, SAMHD1, PABPC1, TRAF2, GNAS, IDH2, TP53, MTOR, POU2F2, MSH2, ETV6, MAP2K1, NOTCH2, BCOR, DNMT3A, TET2, BCL2L11, SETD2, ALDH18A1, MYCN, LCOR, STAT6, CIITA, FAS, TP63, CBL, FBXO11, TERT, UBR5, ASXL1, CD19, EDRF1, PPM1D, XBP1, KMT2D, CISH, H2BC21, KLHL14, PRRC2C, SETD1B, CREBBP

Column: BLOODA_ADV-2025-015791-mmc4.xlsx-S3D-Unnamed_5; BLOODA_ADV-2025-015791-mmc4.xlsx-S3D-Unnamed_14
Genes (8): TP53, CBL, NPM1, PPM1D, GNAS, ASXL1, DNMT3A, TET2
